Paper: PMC3402484
Source: Rummagene, which extracts columns of genes from supplementary tables. Genes are given as human symbols even where the study used another organism, and not in the table's order.

Column: pone.0039656.pdf-1-Unnamed_0
Genes (5): MT-CO1, MT-CO2, NFKB1, PTPRC, TLR4
